Source: Rummagene, which extracts columns of genes from supplementary tables. Genes are given as human symbols even where the study used another organism, and not in the table's order.

Genes (20): ATPAF1 BTBD3 CAPNS1 CCSER2 DDIT3 HYOU1 IKZF2 KDM3A MAP4K4 MED25 MKNK1 MOB3C PCK2 RO60 RPL19 SDR39U1 SUCO TEDC1 WBP2 WRNIP1
Column: fnmol-12-00290.nxml--Gene-id; fnmol-12-00290.nxml--Gene-name
Caption: XLOC_000**4**  Top 10 upregulated and downregulated mRNAs (patients with AIS vs. healthy controls)WRNIP1KDM3ABTBD3SUCOIKZF2WBP2TEDC1MED25CCSER2MOB3CSDR39U1MKNK1PCK2ATPAF1HYOU1TROVE2RPL19CAPNS1MAP4K4DDIT3

Paper: PMC6895137
